Paper: PMC9126928 (part 1 of 5)
Source: Rummagene, which extracts columns of genes from supplementary tables. Genes are given as human symbols even where the study used another organism, and not in the table's order.

Column: 41421_2022_394_MOESM6_ESM.xlsx-IBL-Differentially_Expressed_regulons_of_HFs_were_Identified_by_Function_FindMarkers_of_scran_R_Package_Using_t_Method_p_value_0_05
Caption: < 0.05 and TF.pct.diff > 0.05, and organized them into transcriptional networks (Supplementary Table **S5**)  Supplementary table S5
Genes (10): FOSL2, GRHL1, IRX3, JUND, KLF6, LHX2, SOX9, SREBF1, STAT6, TCF12

Column: 41421_2022_394_MOESM6_ESM.xlsx-CO-Differentially_Expressed_regulons_of_HFs_were_Identified_by_Function_FindMarkers_of_scran_R_Package_Using_t_Method_p_value_0_05
Caption: < 0.05 and TF.pct.diff > 0.05, and organized them into transcriptional networks (Supplementary Table **S5**)  Supplementary table S5
Genes (12): FOXN1, HES1, HES2, HOXC13, KLF5, LEF1, MAFB, MSX2, NFATC3, NFE2L3, NPDC1, SMAD2

Column: 41421_2022_394_MOESM6_ESM.xlsx-mORS-Differentially_Expressed_regulons_of_HFs_were_Identified_by_Function_FindMarkers_of_scran_R_Package_Using_t_Method_p_value_0_05
Caption: < 0.05 and TF.pct.diff > 0.05, and organized them into transcriptional networks (Supplementary Table **S5**)  Supplementary table S5
Genes (15): CEBPA, CEBPB, EGR2, EGR3, FOSB, FOXC1, FOXO1, GATA6, KLF3, KLF4, NFATC2, RXRA, SOX7, STAT3, UQCRB

Column: 41421_2022_394_MOESM6_ESM.xlsx-SC-Differentially_Expressed_regulons_of_HFs_were_Identified_by_Function_FindMarkers_of_scran_R_Package_Using_t_Method_p_value_0_05
Caption: < 0.05 and TF.pct.diff > 0.05, and organized them into transcriptional networks (Supplementary Table **S5**)  Supplementary table S5
Genes (8): ATF3, BCL11A, FOS, FOXN3, JUN, MYC, NFE2L2, NFIC

Column: 41421_2022_394_MOESM6_ESM.xlsx-PR-Differentially_Expressed_regulons_of_HFs_were_Identified_by_Function_FindMarkers_of_scran_R_Package_Using_t_Method_p_value_0_05
Caption: < 0.05 and TF.pct.diff > 0.05, and organized them into transcriptional networks (Supplementary Table **S5**)  Supplementary table S5
Genes (9): BRCA1, EZH2, HDAC2, MAZ, POLE3, SMARCB1, SMC3, TFDP1, YBX1

Column: 41421_2022_394_MOESM6_ESM.xlsx-IRS-Differentially_Expressed_regulons_of_HFs_were_Identified_by_Function_FindMarkers_of_scran_R_Package_Using_t_Method_p_value_0_05
Caption: < 0.05 and TF.pct.diff > 0.05, and organized them into transcriptional networks (Supplementary Table **S5**)  Supplementary table S5
Genes (5): CUX1, DLX3, GATA3, MAF, XBP1

Column: 41421_2022_394_MOESM6_ESM.xlsx-ME-Differentially_Expressed_regulons_of_HFs_were_Identified_by_Function_FindMarkers_of_scran_R_Package_Using_t_Method_p_value_0_05
Caption: < 0.05 and TF.pct.diff > 0.05, and organized them into transcriptional networks (Supplementary Table **S5**)  Supplementary table S5
Genes (8): ATF4, DLX2, FOXP1, ID1, JUNB, MYCN, TBL1XR1, TCF4

Column: 41421_2022_394_MOESM8_ESM.xlsx-IBL-Age_Differentially_Expressed_Genes_DEGs_of_HFs_were_Identified_by_Function_FindMarkers_of_Seurat_R_Package_Using_Wilcox_Method_log2FC_0_05_pct_0_2
Caption: hair graying comparisons (F62W-vs-F62B and F31W-vs-F31B) in most cell populations (Supplementary Fig. S4d, Table S**7**)  Supplementary table S7
Genes (2332): AAMDC, ABCA4, ABCA5, ABCF1, ABHD2, ABI1, ABLIM1, ABRACL, ABT1, ACAT2, ACLY, ACO2, ACOT7, ACSL1, ACTG1, ACTN1, ACTN4, ACTR1A, ACTR2, ACTR3, ACVR1, ADAM15, ADAR, ADARB1, ADD1, ADGRB1, ADGRL2, ADH5, ADI1, ADIPOR1, ADIRF, ADK, ADM, ADRM1, ADTRP, AFDN, AFF4, AGA, AGRN, AGTRAP, AHCYL1, AHNAK, AHNAK2, AHSA1, AIG1, AK2, AK3, AKAP13, AKR1A1, AKT2, ALDH2, ALDH3A2, ALDH3B2, ALDOA, ALG13, ALG5, ALKBH7, AMD1, AMOTL1, ANAPC11, ANAPC15, ANG, ANK3, ANKH, ANKRD11, ANKRD12, ANKRD17, ANKRD22, ANKRD37, ANKRD9, ANP32A, ANTKMT, ANXA1, ANXA2, ANXA3, ANXA4, ANXA5, ANXA7, ANXA8, ANXA8L1, AOPEP, AP1S1, AP2M1, AP3D1, AP4M1, APCDD1, APEX1, APH1A, APLP2, APOC1, APOE, APP, APRT, AQP3, ARF1, ARF3, ARF4, ARF5, ARF6, ARFRP1, ARGLU1, ARHGAP1, ARHGAP32, ARHGAP35, ARHGDIA, ARHGEF1, ARHGEF37, ARHGEF4, ARID2, ARID4B, ARL1, ARL15, ARL2, ARL4A, ARL4C, ARL4D, ARL5A, ARL6IP1, ARL6IP4, ARLN, ARMCX6, ARPC1A, ARPC1B, ARPC3, ARPC4, ARPC5, ARRDC3, ARRDC4, ASAH1, ASS1, ATF4, ATF7, ATG101, ATG3, ATL2, ATOX1, ATP1A1, ATP1B1, ATP1B3, ATP2A2, ATP2B4, ATP5F1A, ATP5F1C, ATP5F1D, ATP5IF1, ATP5ME, ATP5MJ, ATP5MK, ATP5PB, ATP5PD, ATP5PF, ATP5PO, ATP6AP1, ATP6V0E1, ATP6V1B2, ATP6V1D, ATP6V1F, ATP6V1G1, ATP6V1H, ATRAID, ATRX, ATXN1, ATXN10, AUP1, AURKAIP1, AVPI1, B2M, B4GALT1, BABAM1, BABAM2, BAD, BAG1, BANF1, BAP1, BARX2, BASP1, BAX, BAZ1A, BAZ2B, BBLN, BBOX1, BCAM, BCAP29, BCAP31, BCAS2, BCCIP, BCKDK, BCL11A, BEX3, BEX4, BHLHE40, BICD2, BICDL2, BID, BLCAP, BLOC1S1, BLVRA, BNC2, BNIP3, BNIP3L, BNIPL, BOLA3, BORCS5, BPTF, BRD2, BRD4, BRI3, BRK1, BRMS1, BSDC1, BSG, BTF3, BTG1, BTG2, BTG3, BUD31, BZW1, BZW2, C12orf57, C14orf119, C1D, C1QBP, C1QTNF12, C1orf122, C1orf198, C1orf35, C2orf76, C5orf24, CA2, CAB39, CACYBP, CALD1, CALM1, CALM2, CALML3, CALML5, CALR, CAMTA1, CAND1, CANX, CAP1, CAPG, CAPN2, CAPNS2, CAPZA1, CAPZA2, CARD16, CARD18, CARHSP1, CARS2, CASK, CASP1, CASP14, CAST, CAT, CAVIN1, CBLN2, CBR1, CBR3, CBX3, CBY1, CC2D1A, CCAR1, CCDC107, CCDC12, CCDC124, CCDC14, CCDC186, CCDC25, CCDC34, CCDC85B, CCDC90B, CCNC, CCND1, CCNG1, CCNI, CCS, CCT2, CCT3, CCT5, CCZ1, CD164, CD24, CD44, CD58, CD59, CD63, CD81, CD82, CD9, CD99, CDC123, CDC16, CDC26, CDC37, CDC42, CDC42EP3, CDC42EP4, CDH1, CDH13, CDIPT, CDK16, CDKN2B, CDV3, CEBPB, CEBPD, CELSR2, CEP15, CERS4, CFAP20, CFAP251, CFAP298, CFDP1, CFL1, CFLAR, CHCHD1, CHCHD2, CHCHD5, CHCHD7, CHD2, CHD4, CHD6, CHD9, CHI3L1, CHID1, CHKB, CHLSN, CHMP1A, CHMP1B, CHMP2A, CHMP2B, CHMP3, CHMP4B, CHMP5, CHP1, CHPF, CHST2, CHURC1, CIAO1, CIB1, CIRBP, CIRSR, CISD1, CITED2, CKAP4, CKB, CKS1B, CLASP1, CLCA2, CLCN3, CLDN1, CLDN10, CLDN8, CLDND1, CLIC3, CLIC4, CLINT1, CLIP1, CLK1, CLMB, CLN5, CLNS1A, CLPTM1L, CLSTN1, CLTB, CLTC, CMAS, CMC2, CMIP, CMPK1, CMTM6, CMTM7, CMYA5, CNBP, CNDP2, CNFN, CNIH4, CNN2, CNN3, CNOT1, CNOT2, CNOT7, CNP, CNPY2, COA3, COA4, COA8, COL16A1, COL5A3, COL7A1, COMMD1, COMMD3, COMMD6, COMMD7, COMMD8, COMTD1, COPA, COPB2, COPG1, COPRS, COPS3, COPS5, COPS8, COPZ1, COPZ2, COQ4, CORO1B, COX20, COX4I1, COX5B, COX6A1, COX6B1, COX7A2, COX7A2L, COX7B, COX7C, COXFA4, COXFA4L2, CPA4, CPE, CPNE1, CPNE3, CPSF6, CRABP2, CRB3, CREB5, CREG1, CRIP2, CRIPT, CRYAB, CRYL1, CSDE1, CSNK1A1, CSNK2A1, CSRP1, CST3, CST6, CSTA, CSTB, CSTF3, CTBP1, CTDSP2, CTNNA1, CTNNB1, CTNNBIP1, CTSA, CTSC, CTSD, CTSV, CUL3, CUTA, CWC15, CWH43, CXADR, CXCL12, CXCL14, CXCL16, CXXC5, CYB5A, CYB5R2, CYB5R3, CYBA, CYC1, CYCS, CYFIP1, CYP1B1, CYP27A1, CYSTM1, DAD1, DAG1, DAP3, DAPL1, DARS1, DAZAP1, DAZAP2, DBI, DBN1, DBNL, DCPS, DCTN1, DCTN2, DCTN3, DCTN6, DDAH2, DDIT4, DDOST, DDRGK1, DDT, DDX1, DDX17, DDX18, DDX21, DDX24, DDX3X, DDX41, DDX42, DDX46, DDX49, DDX6, DECR1, DEF8, DEGS1, DEK, DENND10, DENR, DERA, DERL1, DERL2, DEXI, DGCR2, DGUOK, DHCR24, DHCR7, DHRS1, DHRS7, DHX15, DHX36, DHX9, DIAPH2, DIP2B, DIPK2A, DLD, DLG1, DLGAP4, DMAC1, DMKN, DNAJA1, DNAJA2, DNAJB1, DNAJB11, DNAJB12, DNAJB2, DNAJB6, DNAJC5, DNAJC7, DNAJC8, DNTTIP1, DNTTIP2, DPM1, DPY30, DR1, DSG1, DSG3, DSP, DST, DSTN, DTD1, DUSP1, DUSP14, DUSP22, DYNC1H1, DYNC1I2, DYNC1LI1, DYNC1LI2, DYNLL1, DYNLRB1, DYNLT1, DYNLT2B, DYNLT3, EBNA1BP2, EBPL, ECHDC1, ECHDC3, ECHS1, ECI1, ECI2, EDF1, EEA1, EEF1A1, EEF1B2, EEF1D, EEF1G, EEF2, EFCAB14, EFEMP1, EFHD2, EFNA1, EFNA3, EFNA4, EFNA5, EFNB2, EGFR, EGR1, EGR2, EHD2, EI24, EIF1, EIF1AX, EIF2A, EIF2AK1, EIF2S1, EIF2S2, EIF2S3, EIF3A, EIF3D, EIF3E, EIF3F, EIF3G, EIF3H, EIF3I, EIF3J, EIF3K, EIF3L, EIF3M, EIF4A1, EIF4A2, EIF4A3, EIF4B, EIF4E, EIF4EBP1, EIF4G1, EIF4G2, EIF4H, EIF5, EIF5A, EIF5B, EIF6, EIPR1, ELAVL1, ELF1, ELL2, ELOB, ELOC, ELOVL6, EMC10, EMC2, EMC3, EMC4, EMC6, EMC7, EMD, EMG1, EML4, EMP2, ENAH, ENDOD1, ENO1, ENOPH1, ENOSF1, ENTPD2, ENY2, EPHB6, EPHX1, EPRS1, ERBB2, ERBB3, ERCC1, ERGIC1, ERGIC2, ERH, ERICH1, ERP29, ERP44, ERRFI1, ESD, ESF1, ESRP1, ESYT1, ESYT2, ETF1, ETFA, ETFB, ETHE1, EVA1A, EWSR1, EXOSC1, EXOSC4, EXOSC6, EZR, F11R, FAAP20, FABP4, FABP5, FAM110A, FAM114A1, FAM120A, FAM133B, FAM162A, FAM168B, FAM174A, FAM177A1, FAM32A, FAM3C, FAM89B, FASN, FAU, FBL, FBLIM1, FBXL15, FBXL5, FBXO28, FBXO32, FBXO42, FBXO7, FBXW2, FBXW7, FDPS, FDX1, FGFR1, FGFR3, FH, FHDC1, FHL2, FKBP1A, FKBP3, FKBP4, FLNA, FLNB, FLOT1, FLYWCH2, FNTA, FOS, FOSL2, FOXC1, FOXN3, FOXO3, FRMD4B, FRMD8, FRYL, FSCN1, FTL, FUBP1, FUNDC1, FURIN, FUS, FXR1, FXYD3, FXYD6, FYTTD1, FZD3, FZD6, FZD7, G3BP1, GABARAP, GABARAPL1, GABARAPL2, GABPB1, GADD45A, GADD45GIP1, GALNT11, GAMT, GANAB, GAPDH, GAR1, GATA3, GATAD2A, GATM, GBP2, GCLM, GCSH, GDI1, GDI2, GFUS, GGA1, GGCT, GGCX, GGNBP2, GGPS1, GGT6, GID8, GINM1, GIPC1, GJA1, GJB2, GJB3, GJB5, GLG1, GLO1, GLOD4, GLRX3, GLRX5, GLTP, GLUL, GM2A, GNA15, GNAI1, GNAI2, GNAI3, GNAL, GNAS, GNB1, GNB2, GNG12, GNG5, GNL1, GNL2, GNL3, GOLGB1, GORASP2, GOT1, GPATCH8, GPC1, GPC6, GPNMB, GPR137B, GPR155, GPR87, GPX1, GPX4, GRB2, GRHL1, GRHPR, GRN, GRSF1, GSDMD, GSN, GSPT1, GSS, GSTA4, GSTP1, GSTZ1, GTF2A2, GTF2F2, GTF2H5, GTF2I, GTF3A, GTF3C1, GTF3C6, H1-0, H1-10, H2AC6, H2AJ, H2AZ2, H3-3A, H3-3B, H4C3, HACL2, HADHA, HAGH, HBP1, HCFC1R1, HDDC2, HDDC3, HEBP1, HECTD1, HEG1, HES1, HES4, HEXB, HGSNAT, HIF1A, HIKESHI, HILPDA, HIP1R, HIPK2, HIPK3, HK2, HLA-A, HLA-B, HLA-C, HLA-E, HM13, HMCES, HMG20B, HMGA1, HMGB1, HMGB2, HMGB3, HMGCR, HMGCS1, HMGN1, HMGN2, HMGN3, HMOX2, HNRNPA0, HNRNPA2B1, HNRNPA3, HNRNPAB, HNRNPF, HNRNPH1, HNRNPH3, HNRNPK, HNRNPR, HNRNPU, HNRNPUL1, HOMER1, HOMER2, HOMER3, HOOK2, HOPX, HOXC13, HP1BP3, HPRT1, HPS4, HR, HRAS, HSBP1, HSBP1L1, HSD17B10, HSD17B8, HSP90AB1, HSP90B1, HSPA1A, HSPA1B, HSPA2, HSPA4, HSPA4L, HSPA5, HSPA8, HSPA9, HSPB1, HSPBP1, HSPE1, HUWE1, HYAL2, HYI, ID1, ID3, ID4, IDH2, IDH3G, IDI1, IDS, IER2, IER3, IER3IP1, IFFO2, IFI27L1, IFI27L2, IFT20, IFT25, IGFBP7, IGSF8, IL17RC, IL17RE, IL18, IL20RA, IL20RB, ILF2, ILF3, ILK, IMMT, IMP3, IMP4, IMPA2, IMPDH2, ING4, INO80C, INSIG1, INTS11, INTS6, IP6K2, IQANK1, IRF2BP2, IRF6, IRS2, IRX2, IRX3, ISCA2, ISCU, ITFG1, ITGAV, ITGB1BP1, ITGB5, ITGB8, ITM2A, ITM2B, ITPR2, ITPR3, ITPRID2, ITPRIP, IVNS1ABP, JAG1, JAK1, JARID2, JMJD1C, JOSD1, JOSD2, JTB, JUN, JUNB, JUND, JUP, KALRN, KANK1, KARS1, KCMF1, KCNK7, KCTD15, KDELR1, KDELR2, KDM5B, KDSR, KHDRBS1, KIAA0930, KIAA1191, KIDINS220, KIF13A, KIF1B, KIF21A, KIF5B, KLC1, KLC3, KLF10, KLF4, KLF5, KLF6, KLHDC2, KMT2C, KMT2E, KMT5B, KRAS, KRR1, KRT14, KRT15, KRT16, KRT17, KRT25, KRT31, KRT35, KRT5, KRT6A, KRT6B, KRT6C, KRT75, KRT85, KRTAP11-1, KRTCAP2, KRTDAP, KTN1, LAD1, LAMA5, LAMP1, LAMP2, LAMTOR2, LAMTOR4, LAMTOR5, LAPTM4B, LARGE2, LARP7, LCMT1, LDAF1, LDHA, LDHB, LDLR, LEPROT, LGALS1, LGALS3, LGALS7, LGALS7B, LGALSL, LGR4, LHX2, LIMA1, LMBRD1, LMCD1, LMF2, LMNA, LMO4, LONP2, LPIN3, LRAT, LRATD1, LRP11, LRPAP1, LRRC1, LRRC41, LRRC42, LRRC59, LRRFIP1, LRRFIP2, LSM1, LSM10, LSM14A, LSM2, LSM3, LSM4, LSM5, LSM7, LSR, LTA4H, LTAP1, LTB4R, LTB4R2, LTBP3, LTBR, LUC7L2, LUC7L3, LURAP1L, LUZP1, LY6D, LY6G6C, LYPD3, LYPD6B, LYPLA1, LYPLA2, LYPLAL1, LYRM1, LYRM4, LZIC, LZTS2, MACF1, MACROD1, MACROH2A1, MAD2L2, MAFB, MAGED1, MAGEF1, MAGOHB, MALSU1, MANBAL, MANF, MANSC1, MAP1LC3B, MAP2K1, MAP2K2, MAP3K1, MAP3K13, MAP4, MAP4K4, MAP7, MAPK1IP1L, MAPK6, MAPRE1, MARCKS, MARCKSL1, MARK3, MARK4, MAST4, MAT2A, MBD2, MBNL1, MBNL2, MBOAT7, MCAM, MCTS1, MCUB, MCUR1, MDH1, MDH2, MDK, MDM4, MEA1, MED13L, MED19, MED29, MED30, MED4, MED8, MEGF9, MEIS2, MESD, METAP1, METAP2, METRN, METRNL, METTL5, METTL9, MFAP2, MFF, MFGE8, MFHAS1, MFSD6, MGAT1, MGAT4B, MGMT, MGST1, MGST2, MGST3, MICALL1, MICOS10, MICU2, MIDN, MIEN1, MIF, MKKS, MKNK2, MKRN1, MLLT11, MMADHC, MMP24OS, MOB1A, MOB4, MORF4L1, MORF4L2, MPC1, MPC2, MPHOSPH10, MPHOSPH6, MPHOSPH8, MPLKIP, MPRIP, MPST, MPZL2, MRC2, MRPL12, MRPL13, MRPL14, MRPL17, MRPL18, MRPL2, MRPL23, MRPL24, MRPL27, MRPL3, MRPL33, MRPL4, MRPL40, MRPL41, MRPL50, MRPL51, MRPL52, MRPL54, MRPL55, MRPL57, MRPL9, MRPS11, MRPS12, MRPS14, MRPS15, MRPS16, MRPS18C, MRPS21, MRPS23, MRPS26, MRPS27, MRPS28, MRPS34, MRPS7, MRTO4, MSL1, MSMO1, MSN, MT-ATP6, MT-CO1, MT-CO2, MT-CO3, MT-CYB, MT-ND1, MT-ND2, MT-ND3, MT-ND4, MT-ND4L, MT-ND5, MT-ND6, MT1E, MT1X, MT2A, MT4, MTA3, MTDH, MTF2, MTPN, MTSS1, MTX3, MUC15, MVB12A, MVD, MXD4, MYC, MYH9, MYL12A, MYL12B, MYL6, MYL9, MYLK, MYO10, MYO19, MYO6, MYO9A, MZT2A, MZT2B, N4BP2L2, NAA10, NAA20, NAA38, NAA50, NACA, NADSYN1, NAE1, NAGK, NAP1L1, NAP1L4, NAPA, NAPRT, NASP, NAXE, NBDY, NBEAL2, NBL1, NCAPH2, NCK1, NCK2, NCLN, NCOA4, NCOR1, NCOR2, NDEL1, NDRG1, NDRG2, NDUFA10, NDUFA11, NDUFA12, NDUFA13, NDUFA3, NDUFA5, NDUFA7, NDUFA9, NDUFAB1, NDUFAF8, NDUFB1, NDUFB10, NDUFB3, NDUFB4, NDUFB5, NDUFB6, NDUFB7, NDUFB9, NDUFC1, NDUFC2, NDUFS1, NDUFS2, NDUFS4, NDUFS5, NDUFS6, NDUFS8, NDUFV2, NDUFV3, NECTIN1, NECTIN2, NECTIN4, NELL2, NEMF, NENF, NET1, NFATC3, NFE2L1, NFIL3, NFKBIA, NFU1, NHERF1, NHLRC3, NHSL1, NIBAN2, NINJ1, NIPBL, NIT1, NKTR, NME1, NMRAL1, NOC2L, NOL3, NONO, NOP53, NOP58, NOSIP, NOTCH2, NOTCH3, NPC2, NPDC1, NPEPPS, NPM1, NPM3, NPTN, NQO2, NR2F6, NR4A2, NRBF2, NRBP2, NSA2, NSMCE1, NSMCE4A, NSRP1, NT5C, NT5DC2, NTAN1, NTRK2, NUBP2, NUCB1, NUCB2, NUCKS1, NUCLEOLIN, NUDC, NUDCD2, NUDCD3, NUDT14, NUDT2, NUDT21, NUDT22, NUDT3, NUDT5, NUDT8, NUMA1, NUMB, NUPR1, NUTF2, NXN, NXPH4, OAZ1, OBSL1, OCIAD1, OFD1, OGA, OGDH, OLA1, OLFM2, OPTN, ORMDL1, ORMDL2, ORMDL3, OS9, OST4, OSTC, OSTF1, OXCT1, P4HB, PA2G4, PABPC1, PABPC4, PABPN1, PAFAH1B1, PAIP1, PAIP2, PAK1, PAK4, PALLD, PALM, PALMD, PAM, PARD3B, PARD6G, PARK7, PARM1, PATJ, PAWR, PBDC1, PCBD1, PCBP1, PCBP2, PCMT1, PCMTD1, PCYOX1, PCYT1A, PDAP1, PDCD10, PDCD4, PDCD5, PDCD6IP, PDCL3, PDE4DIP, PDHA1, PDIA3, PDIA4, PDK4, PDLIM1, PDLIM4, PDLIM7, PDS5A, PDZD11, PDZRN3, PEA15, PEBP1, PEDS1, PELI1, PER1, PERP, PET100, PEX16, PFDN2, PFDN5, PFDN6, PFKL, PFN1, PFN2, PGAM1, PGD, PGK1, PGLS, PGM2, PGRMC2, PHB1, PHB2, PHGDH, PHIP, PHKA2, PHLDA3, PHPT1, PHYHD1, PICALM, PIGC, PIGF, PIGP, PIGT, PIM1, PIM3, PIN1, PIN4, PINK1, PKP1, PKP3, PLA2G12A, PLAAT3, PLCH2, PLD3, PLEC, PLEKHB2, PLEKHG1, PLEKHG3, PLEKHN1, PLGRKT, PLK2, PLP2, PLPP1, PLS3, PLXDC2, PLXNB1, PNISR, PNPLA2, PNRC1, POLD2, POLDIP2, POLE, POLE4, POLR1D, POLR1F, POLR2E, POLR2I, POLR2J3, POLR2K, POMC, POMP, PON2, POU3F1, PPA1, PPA2, PPCS, PPDPF, PPIA, PPIC, PPIG, PPIH, PPM1A, PPM1G, PPP1CB, PPP1CC, PPP1R11, PPP1R13L, PPP1R14C, PPP1R37, PPP1R7, PPP2CA, PPP2R2A, PPP2R5C, PPP3CA, PPP4R2, PPP6C, PQBP1, PRCC, PRDX2, PRDX4, PRDX5, PRDX6, PREP, PRICKLE1, PRKAR1A, PRKAR2A, PRKCI, PRMT1, PRMT2, PRNP, PROM2, PRP4K, PRPF31, PRPF38B, PRPF6, PRPF8, PRR13, PRR7, PRR9, PRRC2C, PRRG4, PRSS8, PSENEN, PSMA1, PSMA2, PSMA3, PSMA4, PSMA5, PSMA7, PSMB1, PSMB3, PSMB4, PSMB5, PSMB7, PSMC1, PSMC2, PSMC3, PSMD1, PSMD10, PSMD11, PSMD14, PSMD2, PSMD4, PSMD6, PSMD9, PSME1, PSMG2, PSMG3, PTBP1, PTBP3, PTEN, PTGES3, PTGFRN, PTGR1, PTK7, PTMA, PTMS, PTOV1, PTP4A1, PTP4A2, PTPMT1, PTPN12, PTPN14, PTPRF, PTPRZ1, PTS, PTTG1, PUF60, PUM1, PURA, PXDN, PXMP2, PYCARD, PYCR2, PYGL, PYM1, PYURF, QDPR, QSER1, QSOX1, QTRT1, RAB10, RAB11B, RAB13, RAB14, RAB1A, RAB1B, RAB22A, RAB24, RAB38, RAB40B, RAB4A, RAB5C, RAB5IF, RAB6A, RAB7B, RAB8A, RAB9A, RABGAP1, RABL6, RAC1, RACK1, RAD23A, RAD23B, RALA, RALB, RALBP1, RALY, RAN, RAP1A, RARG, RASD1, RASSF7, RASSF9, RBBP4, RBBP7, RBFA, RBIS, RBM15B, RBM25, RBM3, RBM39, RBM42, RBM5, RBM6, RBM8A, RBMX, RBP1, RBX1, RCAN1, RCC2, RCN2, RDH11, RDH12, REEP4, REEP5, RETREG2, RGMA, RGS14, RHEB, RHOB, RHOD, RHOT2, RHOV, RING1, RNF11, RNF115, RNF126, RNF139, RNF149, RNF152, RNF167, RNF181, RNF187, RNF19B, RNF5, RNF7, RNH1, RNLS, RNMT, RNPEP, RNPEPL1, RO60, ROMO1, ROPN1, RPL10, RPL11, RPL12, RPL13, RPL13A, RPL17, RPL18, RPL18A, RPL19, RPL21, RPL22, RPL24, RPL28, RPL29, RPL3, RPL31, RPL32, RPL35, RPL35A, RPL36, RPL36A, RPL36AL, RPL37, RPL37A, RPL39, RPL41, RPL5, RPL6, RPL7, RPL7A, RPL8, RPL9, RPLP0, RPLP1, RPLP2, RPN1, RPN2, RPP30, RPRD1A, RPS10, RPS11, RPS12, RPS13, RPS14, RPS15, RPS15A, RPS16, RPS17, RPS18, RPS19, RPS19BP1, RPS2, RPS20, RPS21, RPS24, RPS25, RPS26, RPS27, RPS28, RPS29, RPS3, RPS3A, RPS4X, RPS5, RPS8, RPS9, RPSA, RRAGA, RREB1, RRM1, RRP1, RRP7A, RSBN1L, RSF1, RSL1D1, RSL24D1, RSRC2, RSU1, RTCB, RTF1, RTF2, RTL8A, RTL8C, RTN3, RTN4, RTRAF, RUVBL2, RWDD1, S100A10, S100A11, S100A13, S100A16, S100A2, S100A3, S100A6, S100A7, S100A8, S100A9, SACK1A, SACK1H, SAP18, SAP30BP, SAR1B, SARAF, SAT1, SBDS, SBSN, SC5D, SCAMP2, SCAND1, SCAP, SCARB2, SCD, SCFD1, SCP2, SCPEP1, SCRIB, SDC1, SDF2, SDF4, SDHAF2, SDHC, SDHD, SEC11A, SEC13, SEC61A1, SEC61B, SEC61G, SEC62, SELENBP1, SELENOH, SELENOK, SELENOP, SELENOT, SELENOW, SEMA4A, SERBP1, SERF2, SERINC1, SERINC2, SERINC3, SERINC5, SERP1, SERPINB13, SERPINB5, SESN1, SESN3, SET, SF1, SF3B5, SF3B6, SFPQ, SFRP1, SFT2D1, SFXN3, SGK1, SGPL1, SGSM2, SH3BP5, SH3GLB1, SH3YL1, SHARPIN, SHB, SHISA2, SHISA5, SHMT2, SIAH2, SIL1, SIRPA, SIRT7, SIVA1, SLAIN2, SLBP, SLC15A1, SLC1A6, SLC25A3, SLC25A39, SLC25A4, SLC25A5, SLC25A6, SLC2A1, SLC2A4RG, SLC38A2, SLC39A4, SLC39A8, SLC3A2, SLC44A1, SLC44A2, SLC50A1, SLC52A2, SLC75A1, SLIRP, SLTM, SLX9, SMAD2, SMAD5, SMAGP, SMARCA2, SMARCA4, SMARCC1, SMARCD2, SMC3, SMCO4, SMG1, SMIM26, SMUG1, SNAPIN, SND1, SNF8, SNN, SNRNP40, SNRNP70, SNRPA1, SNRPB, SNRPB2, SNRPC, SNRPD1, SNRPE, SNRPF, SNRPG, SNRPN, SNU13, SNX1, SNX12, SNX17, SNX2, SNX3, SNX5, SNX6, SOD1, SOD2, SON, SORT1, SOSTDC1, SOX4, SOX9, SPCS1, SPCS3, SPG7, SPINT2, SPSB3, SPTBN5, SPTLC3, SPTSSB, SQLE, SQOR, SRA1, SRD5A1, SREBF2, SREK1IP1, SRM, SRP14, SRP19, SRP72, SRP9, SRPK2, SRPRB, SRRM1, SRSF1, SRSF11, SRSF2, SRSF3, SRSF4, SRSF5, SRSF6, SRSF7, SRSF8, SRSF9, SS18, SS18L2, SSB, SSBP3, SSNA1, SSR1, SSR2, SSR3, SSRP1, ST13, ST14, ST3GAL4, ST6GALNAC2, STAP2, STARD10, STAT3, STAT6, STIP1, STK24, STMN1, STMP1, STOM, STOML2, STT3B, STUB1, STX10, STX16, STX6, STX8, STXBP2, SUB1, SUCLA2, SUCLG1, SUCO, SUGT1, SULT2B1, SUMF2, SUMO1, SUMO2, SUN1, SUN2, SUPT4H1, SUPT5H, SURF1, SURF2, SURF4, SUSD4, SVIP, SWI5, SYCE1L, SYNCRIP, SYNE2, SYNGR1, SYPL1, TACC2, TACSTD2, TAF11, TAF12, TAF1D, TAF7, TAF9, TALDO1, TANC2, TAPBP, TARDBP, TAX1BP1, TAX1BP3, TBC1D14, TBC1D7, TBCB, TCEA1, TCEAL4, TCEAL9, TCF12, TCF25, TCHH, TDG, TECR, TENM2, TENT2, TENT5A, TENT5B, TERF1, TEX264, TFAP2A, TFG, TFRC, TGIF1, THBS2, THNSL2, THOC3, THOC7, THRAP3, TIAL1, TIAM1, TIMM10, TIMM13, TIMM50, TIMM9, TIMMDC1, TIMP3, TINCR, TJP1, TKT, TLCD3A, TLE1, TLE5, TM2D1, TM2D2, TM2D3, TM4SF1, TM9SF2, TMA16, TMA7, TMBIM1, TMBIM4, TMBIM6, TMED2, TMED3, TMED9, TMEM106C, TMEM109, TMEM11, TMEM123, TMEM132A, TMEM134, TMEM141, TMEM147, TMEM14B, TMEM14C, TMEM164, TMEM165, TMEM167A, TMEM168, TMEM179B, TMEM183A, TMEM205, TMEM208, TMEM242, TMEM250, TMEM254, TMEM256, TMEM258, TMEM259, TMEM40, TMEM43, TMEM45A, TMEM59, TMEM63B, TMEM87A, TMEM9B, TMPRSS11E, TMPRSS13, TMSB4X, TMX1, TMX2, TNFRSF12A, TNFSF10, TNRC6B, TOM1, TOM1L2, TOMM7, TOP1, TP53, TP53AIP1, TP63, TPD52L1, TPGS1, TPGS2, TPM1, TPM3, TPM4, TPMT, TPRKB, TPT1, TRA2B, TRABD, TRAF7, TRAM1, TRAPPC12, TRAPPC2L, TRAPPC4, TRAPPC6A, TRAPPC8, TRIAP1, TRIM16, TRIM2, TRIM33, TRIOBP, TRMT112, TRPS1, TSC2, TSG101, TSLIG1, TSPAN17, TSPAN5, TSPO, TSPYL1, TSR3, TSSC4, TST, TSTD1, TTC1, TTC19, TTC39C, TUBA1A, TUBA1B, TUBA1C, TUBA4A, TUBB, TUBB2A, TUBB6, TUBGCP2, TUFM, TUFT1, TUSC2, TXN, TXNDC12, TXNDC15, TXNDC17, TXNDC9, TXNIP, TXNL1, TXNL4A, TYMP, U2AF2, UBA1, UBA2, UBA52, UBALD2, UBC, UBE2A, UBE2D2, UBE2D3, UBE2E2, UBE2E3, UBE2H, UBE2I, UBE2K, UBE2L3, UBE2M, UBE2N, UBE2R2, UBE2V2, UBE2Z, UBQLN1, UBR4, UBXN1, UBXN4, UBXN6, UCHL3, UCP2, UFC1, UFD1, UFSP2, UGP2, UNC119, UNC50, UPF2, UPF3A, UQCC2, UQCC3, UQCC5, UQCR11, UQCRB, UQCRH, UQCRQ, URI1, URM1, UROD, USE1, USP22, USP47, UTP11, UXS1, VAMP8, VANGL2, VAPA, VASP, VAT1, VBP1, VCAN, VCF2, VCL, VCP, VDAC1, VDAC2, VDAC3, VEGFB, VGLL4, VKORC1, VMA21, VMP1, VPS13A, VPS13D, VPS26B, VSIR, VSNL1, VTI1B, WASF2, WASHC3, WBP4, WDR18, WDR37, WDR41, WDR82, WNK1, WSB1, WTAP, XG, XRCC5, YBEY, YBX3, YIPF2, YIPF3, YIPF4, YKT6, YME1L1, YPEL3, YPEL5, YTHDF2, YWHAE, YWHAH, YWHAZ, YY1, ZBTB44, ZBTB7A, ZCRB1, ZDHHC1, ZDHHC12, ZDHHC3, ZFAND1, ZFAND3, ZFP36, ZFP36L1, ZFP36L2, ZKSCAN1, ZMAT2, ZMPSTE24, ZNF185, ZNF207, ZNF280D, ZNF292, ZNF593, ZNF706, ZNF750, ZNF770, ZNG1A, ZRANB2
